Gene lists read by software from the paper's tables and supplementary files (Rummagene). Names were converted to human gene symbols, whatever the organism studied; row order is not kept.

Genes (6): USP7, UCHL1, PSMD11, USP22, TNFAIP3, BAP1
Column: cancers-13-01513.nxml--Name
Caption: DNA damage response, oncogenic signaling cascades, drug resistance, apoptosis, cell cycle, immunomodulation, and invasion/migration (**Table 2**)  Summary of the functions of DUB enzymes described in this reviewBAP1USP7USP22UCHL1Ataxin 3PSMD11A20

Paper: PMC8037609
